Gene lists read by software from the paper's tables and supplementary files (Rummagene). Names were converted to human gene symbols, whatever the organism studied; row order is not kept.

Genes (102): ADCK2, AFMID, AGAP6, AIF1, ALOX12, ASAP1, ATIC, ATP13A1, AVP, BEND4, BPTF, CA2, CALD1, CALHM1, CCM2, CDC42SE2, CLEC1B, CNBP, CREB1, CTDSP2, CTDSPL, DCAF16, DMTN, DTYMK, DUSP22, DYNLRB2, EID2B, ESPN, EXOG, FAM117B, FAM153A, FAM185A, FDFT1, GAST, GHRHR, GLDN, GP9, GPS1, GUCY1A1, HBG2, HDAC1, HLA-A, HLA-DPB1, HLA-DRB4, HOXB2, IGF2BP2, IL37, ITGB3, ITGB5, KIR2DL5B, KIR2DS5, KREMEN2, MANSC1, MLH3, MMRN1, MYL4, NOMO1, OR2AG1, PARVB, PAXBP1, PCLAF, PDPR, PLEKHM1, PLGLB2, PMS2, PNKD, POFUT1, POLR2F, PRDX2, PROS1, PTDSS1, PWP1, RAB3IP, RAD51C, RNF10, SBF1, SF3A1, SHCBP1, SLC38A5, SLC6A8, SLF2, SPTBN4, STK33, SVBP, SYNE2, SYTL2, TMEM158, TP53TG3B, TRAPPC11, TSPAN9, TXNDC12, WDR37, WDR59, XTBD1, ZNF117, ZNF135, ZNF418, ZNF71, ZNF785, ZNF814, ZNF93, ZSCAN18
Column: pone.0093844.s004.xls-Tabelle1-Gene
Caption: the set of confirmed significant cis-eQTLs comprised 3,768 SNPs corresponding to 3,176 RefSeq genes (**Table S1**)  Confirmed significant trans -eQTLs. (XLS)  Click here for additional data file

Genes (9): ACADM, ETFDH, FADS1, PHGDH, SIDT2, SLC22A4, SLC22A5, TAGLN, TMEM258
Column: pone.0093844.s006.xls-Sheet1-Unnamed_4
Caption: (rs174547, rs211718, rs8396, rs541503, rs272889, and rs964184) were congruent to eQTLs in our study (**Table S3**)  Results of cross-associations for congruent metQTL- and eQTL-SNPs. 1 indicates p-values for the association between SNP and metabolic trait/ratio. 2 indicates p-values for the association between SNP and transcript level. 3 indicates p-values for the association between transcript level and metabolic trait/ratio. Congruent metQTL and eQTL-SNPs were identified by comparing eQTL results with metQTLs published by Illig et al. [31]. Cross-associations were calculated for a KORA F4 subpopulation for which genetic, metabolomics and transcriptomics data were available.(XLS)  Click here for additional data file

Paper: PMC3989189
